Paper: PMC7692226
Gene lists read by software from the paper's tables and supplementary files (Rummagene). Names were converted to human gene symbols, whatever the organism studied; row order is not kept.

Column: life-10-00256.nxml--Target_Gene
Caption: (Ambion Inc, Austin, TX, USA) and a panel of primers (KiCqStart® SYBR® Green Primers; **Table 1**)  Primers sequences utilized for quantitative reverse transcriptase PCR (qRT-PCR)AQP9AQP5AQP4AQP3AQP1β-actinGADPH
Genes (5): AQP1 AQP3 AQP4 AQP5 AQP9
